Gene lists read by software from the paper's tables and supplementary files (Rummagene). Names were converted to human gene symbols, whatever the organism studied; row order is not kept.

Genes (36): LY86, VSIR, SLC7A7, ALAS2, CD48, CXCL5, CLEC4E, CCR7, TLR8, QPCT, MMP9, FOSB, CXCL3, PRDM1, VSIG4, KCNE3, FN1, CXCL2, C1QB, IER3, ITGAM, LIPA, CD52, PIK3IP1, DUSP4, DUSP1, LAMP1, SLC25A37, CD9, IL3RA, IFITM3, CXCL8, IL1B, IL1RN, LAT2, CXCL1
Column: 12967_2024_5866_MOESM1_ESM.pdf-0-Gene

Genes (21): IL12RB1, CD209, ITGA4, S100A12, FAS, STAT4, UBE2C, IL15RA, CCL20, CD72, PCLAF, CCL4, DPP4, TBX21, LAT, CD28, TNF, IL1R2, IL7R, PCNA, CLEC10A
Column: 12967_2024_5866_MOESM1_ESM.pdf-1-RNASE2

Genes (36): CD14, VEGFA, CD52, FN1, VPS28, CD9, FCGR3A, CTSD, IRF8, LAT2, LAMP1, C1QA, LY86, CXCL5, ITGAE, SLC7A7, SLC25A37, ADA, DOCK8, JUN, IFITM3, C1QB, LIPA, VSIR, TNFSF13, LILRB4, ITGAM, CXCL2, IER3, ITGB2, CXCL8, IFITM2, THBD, FYN, FOSB, SELL
Column: 12967_2024_5866_MOESM2_ESM.pdf-0-Gene

Genes (37): LAT2, CCR7, FCN1, S100A12, QPCT, CST7, CD48, LAMP1, TLR8, VSIG4, TNFSF13, SLC7A7, C1QB, PCNA, LIPA, RNASE2, PIK3AP1, IFITM3, FN1, ITGAE, IL3RA, DUSP1, CD52, CXCL8, CD2, CD163, DUSP4, CXCL5, APOE, SLC25A37, FYN, CXCR3, CD9, ITGAM, GNLY, CD6, CXCL1
Column: 12967_2024_5866_MOESM3_ESM.pdf-0-Gene

Genes (38): FOSB, DOCK8, IL32, THBS1, ITGA4, DUSP2, IL1B, CD22, IRF8, MMP9, APOBEC3G, CTSW, CCL5, DPP4, TREM1, CTSD, CCL20, PIK3IP1, LAT, CCND2, IER3, BIRC3, KCNE3, PRDM1, IRF4, IL6, TBX21, IL1R2, PDCD1, SELL, FCGR3A, FAS, IL1RN, NCOR2, CLEC10A, CLEC4E, CD72, IL15RA
Column: 12967_2024_5866_MOESM3_ESM.pdf-1-CD7

Genes (14): MITF, LIF, IL12RB1, GIMAP5, FCER1A, ADGRE1, LEF1, TNF, CHI3L1, CD34, CD244, IL7R, F5, STAT4
Column: 12967_2024_5866_MOESM3_ESM.pdf-2-CD28

Paper: PMC11575056
